Paper: PMC11872138
Gene lists read by software from the paper's tables and supplementary files (Rummagene). Names were converted to human gene symbols, whatever the organism studied; row order is not kept.

Column: mmc4.xlsx-Sheet1-Supplemental_Table_3_K562_CRISPRi_CROP-seq_benchmarking_positive_control_gRNA-gene_pairs_Related_to_Figure_5
Genes (359): ACTB, ACTG1, ACYP1, ADIPOR1, ALDH1A2, APEX1, APLP2, ARF6, ARID1A, ARL4A, ARL5A, ARV1, ASAH1, ATP6V1F, AZIN1, BANF1, BCAP29, BEX4, BLVRB, BRI3, BRIX1, BROX, BTF3, BTF3L4, BUB3, C1D, C1orf52, CALM3, CAP1, CAPZA2, CCDC71L, CCDC86, CCND2, CCNDBP1, CCT5, CD46, CD47, CENPK, CENPW, CERS2, CHCHD10, CHCHD3, CHMP1B, CHPT1, CHRAC1, CITED2, CKB, CMPK1, CNBP, CNIH4, COA1, COA3, COMMD3, COMT, COPRS, COPS5, COX4I1, COX6A1, CRIPT, CRLS1, CSNK1A1, CSTB, CTCFL, CUTA, CWC15, CYB5B, DAZAP2, DCTPP1, DDX3X, DECR1, DHX29, DIMT1, DLK1, DNAJB6, DYNC1I2, DYNLT1, EBPL, EEF2, EIF2S1, EIF2S2, EIF3A, EIF3D, EIF3G, EIF3J, EIF4A3, EIF4E, EIF4EBP1, EIF4G2, EIF4H, ELAVL1, ELOVL5, EPB41, EWSR1, EXOSC7, FAM133B, FAM204A, FBL, FECH, FH, FKBP1A, FKBP2, GADD45A, GAL, GATA2, GLRX5, GLUL, GNAI3, GNB2, GNPDA1, GPN3, GTF3A, GUK1, GYPC, H3-3B, HAUS1, HBD, HDDC3, HDGF, HES6, HHEX, HMGB3, HNRNPA1, HNRNPF, HOXB2, ID1, ID3, IER3IP1, IMPDH2, INSIG1, IRF2BP2, ISCU, ITGB1BP1, ITM2B, JAGN1, KCNH2, KCNK1, KGD4, KRT18, LAMTOR1, LDHB, LGALS1, LMO2, LRIF1, LSM14A, LSM3, LSM5, LUC7L2, LYPLA1, LYRM2, MAD2L1BP, MAPK1IP1L, MAX, MBOAT2, MCM3, MED10, MFF, MIX23, MND1, MPC1, MPZL1, MRFAP1, MRPL16, MRPL33, MRPL4, MRPL40, MRPL52, MRPL9, MRPS10, MRPS16, MRPS18C, MRPS23, MRPS35, MRPS5, MSN, MTHFD2L, MYL12A, MYL4, NAP1L1, NARS1, NASP, NCBP2, NDFIP1, NDUFA2, NDUFAF4, NDUFB2, NDUFB4, NDUFB5, NDUFB7, NDUFC1, NDUFS5, NDUFV2, NEK2, NET1, NHP2, NPM1, NR2F2, NSL1, NUDC, NUDT5, NUTF2, NXT1, OARD1, ODC1, PAICS, PAIP1, PAPOLA, PARK7, PCBD1, PCGF5, PCNA, PDIA4, PICALM, PIM1, PITHD1, PLEKHJ1, PMAIP1, PNN, PNO1, POLR2K, POLR3GL, POMP, PPID, PPM1G, PPP1R11, PRAME, PRKAR2A, PRKAR2B, PRKCB, PRPF38A, PRPS1, PRR13, PSMA1, PSMA7, PSMB6, PSMG1, PSMG2, PSMG4, PTP4A2, PTTG1, PYCR2, RAB7A, RABGGTB, RAN, RBBP4, RBM17, RBMX, RER1, RHAG, RHOA, RIOK3, RMI2, RNF138, RNF181, RNF2, RNF7, RPA2, RPL18A, RPL21, RPL23, RPL23A, RPL29, RPL3, RPL31, RPL32, RPL37, RPL38, RPL39L, RPL6, RPS27A, RPS3, RTN3, RWDD1, SACK1A, SAMSN1, SAT1, SCCPDH, SDCBP, SDHC, SEC11A, SERPINB1, SH3BGRL3, SKIC8, SLC16A1, SLC25A33, SLC25A37, SLC25A39, SLC25A4, SMARCC1, SMC3, SMIM12, SMS, SNRNP40, SNX5, SPCS2, SRP14, SRRM1, SSR3, ST13, ST6GALNAC1, SUMO3, TAF12, TARS1, TBCA, TFRC, THOC2, TIMM10, TIMM17B, TIMP1, TIPRL, TMED10, TMED4, TMEM123, TMEM14A, TMEM14C, TMEM165, TMEM167A, TMEM242, TMEM248, TMEM59, TMEM98, TMPO, TMSB4X, TOMM7, TOP1, TOP2A, TPMT, TPST2, TRIAP1, TRMT10C, TSPO, TTC3, TUBB, TXN2, TYMS, U2SURP, UAP1, UBC, UBE2D2, UBE2S, UBE2T, UBXN4, UCHL5, UFC1, UQCC4, UQCR11, UQCRQ, USP15, VAPA, VDAC1, VDAC3, WASF2, WSB1, XPO1, YWHAE, YWHAQ, ZC3H8, ZNF593, ZNHIT1, ZRANB2

Column: mmc5.xlsx-Sheet1-Unnamed_1
Genes (24): BACH2, BATF, BATF3, BHLHE40, CREM, DNMT1, EOMES, FLI1, FOXD2, FOXO1, GABPA, HIC1, IRF2, JUN, KLF2, MYB, NFATC3, NFE2L1, NR1D1, NR4A1, POU2F1, RREB1, TCF7L1, ZFP1

Column: mmc6.xlsx-Sheet1-Unnamed_1
Genes (35): ASIC1, BIK, CALM3, CCND2, CCNE2, CHD8, CUTA, DNMT3B, EHD1, EIF1AX, EIF4E3, ELAPOR2, FOXP1, GNB2, HLA-DMA, HMGA1, IRAK1, PLIN2, RNF182, RPL7, RPS18, RPS6, RTN4R, SLC35E4, SYNGAP1, TCF4, TLCD4, TMSB4X, TRABD, TSPAN5, TUBGCP6, UQCC2, VPS52, WWC3, ZC3HAV1

Column: mmc8.xlsx-Supplemental_Table_6-Unnamed_1
Genes (10): CCND2, CUTA, DNMT3B, EIF1AX, EIF4E3, FOXP1, HLA-DMA, RNF182, RPL7, TCF4
